Paper: PMC8149659
Gene lists read by software from the paper's tables and supplementary files (Rummagene). Names were converted to human gene symbols, whatever the organism studied; row order is not kept.

Column: 41598_2021_Article_90284.nxml--Replicate_1; 41598_2021_Article_90284.nxml--Replicate_3; 41598_2021_Article_90284.nxml--Unnamed_5
Caption: runs. The following conditions were used during PCR: 95 °C for 10 min and **4**  Primer sequences, amplification efficiencies and amplicon sizes for candidate normalization genes and target genesReference geneACTBB2MHPRT-1SDHAUBCYWHAZTBPHMBSTarget geneCYGBPHD2GLUT1CAIX
Genes (6): ACTB, B2M, HMBS, SDHA, TBP, UBC

Column: 41598_2021_Article_90284.nxml--Replicate_2; 41598_2021_Article_90284.nxml--Unnamed_4; 41598_2021_Article_90284.nxml--Unnamed_6
Genes (7): ACTB, B2M, HMBS, SDHA, TBP, UBC, YWHAZ

Column: 41598_2021_Article_90284.nxml--Gene_symbol
Genes (11): ACTB, B2M, CA9, CYGB, EGLN1, HMBS, SDHA, SLC2A1, TBP, UBC, YWHAZ
